Paper: PMC7770182
Gene lists read by software from the paper's tables and supplementary files (Rummagene). Names were converted to human gene symbols, whatever the organism studied; row order is not kept.

Column: Table_1.XLSX-Ranking-Unnamed_1; Table_1.XLSX-Ranking-Unnamed_6; Table_1.XLSX-Ranking-Unnamed_11; Table_1.XLSX-Ranking-Unnamed_16; Table_1.XLSX-CombinedMethod_OriginalData-Unnamed_0; and 3 more
Caption: Click here for additional data file
Genes (11): ATF3, FOSB, JUNB, EGR3, MYC, EGR1, JUN, FOS, FOSL1, ETS2, EGR2

Column: Table_1.XLSX-Ranking-Unnamed_3; Table_1.XLSX-Ranking-Unnamed_8; Table_1.XLSX-Ranking-Unnamed_13; Table_1.XLSX-Ranking-Unnamed_18; Table_1.XLSX-CombinedMethod_OriginalData-Unnamed_2; and 3 more
Caption: Click here for additional data file
Genes (15): FOSL1, FOS, JUNB, EGR3, JUN, EGR2, ATF3, EGF, VEGFA, ETS2, EGR1, FOSB, MYC, HRG, FGF2
